Paper: PMC12016884
Gene lists read by software from the paper's tables and supplementary files (Rummagene). Names were converted to human gene symbols, whatever the organism studied; row order is not kept.

Column: fvets-12-1568715.nxml-Table_4-Input
Genes (6): APBA1, C2, CP, FUT1, NRG1, OCA2
